Paper: PMC8875494
Gene lists read by software from the paper's tables and supplementary files (Rummagene). Names were converted to human gene symbols, whatever the organism studied; row order is not kept.

Column: ijms-23-01932.nxml--Primary_Antibody
Caption: and quantitative real-time PCR reactions were executed in technical triplicates for each primer pair (**Table 3**)  TaqMan assays for qPCRCTNNB1MMP2MMP3NGFR (p75)PDGFRβSOX9
Genes (5): CSPG4, MMP3, NGFR, PCNA, PECAM1
